Paper: PMC11421475
Gene lists read by software from the paper's tables and supplementary files (Rummagene). Names were converted to human gene symbols, whatever the organism studied; row order is not kept.

Column: mmc1.xlsx-ID0430_Chicken_Design2_Untreate-Unnamed_3
Genes (1398): AACS AARS1 ABCE1 ABHD12 ABI1 ABRACL ACAA2 ACAD9 ACADL ACAT1 ACAT2 ACLY ACO1 ACO2 ACOD1 ACOT13 ACOT7 ACP2 ACP5 ACSBG2 ACSL1 ACSS2 ACTB ACTC1 ACTL6A ACTN1 ACTN4 ACTR1A ACTR2 ACTR3 ADA ADD1 ADD3 ADH4 ADPRH ADSS1 ADSS2 AGFG1 AGPAT2 AGPS AGTR2 AHCY AHCYL2 AHNAK2 AHSA1 AIFM1 AIMP1 AK2 AKR1A1 AKR1B1 AKR1E2 AKR7A2 ALB ALDH3A2 ALDH3B2 ALDH4A1 ALDH5A1 ALDH6A1 ALDH7A1 ALDH9A1 ALDOC ALG12 ALOX15B ALOX5 ALYREF ANKFY1 ANKRD44 ANO5 ANP32A ANP32B ANP32E ANTXR2 ANXA1 ANXA11 ANXA2 ANXA4 ANXA5 ANXA6 ANXA7 AP1B1 AP1G1 AP1M1 AP2A2 AP2B1 AP2M1 AP2S1 AP3B1 AP3D1 AP3M1 AP3S1 APAF1 APBB1IP API5 APLP2 APOA1 APOO APRT AQR ARCN1 ARF1 ARF4 ARF6 ARHGAP1 ARHGAP15 ARHGAP25 ARHGAP45 ARHGDIA ARHGDIB ARHGEF6 ARL6IP5 ARL8B ARPC1B ARPC2 ARPC3 ARPC4 ARPC5 ARSB ASAH1 ASNS ASS1 ATG3 ATIC ATL2 ATP13A1 ATP1A1 ATP1B1 ATP1B3 ATP2A2 ATP2A3 ATP5F1B ATP5F1C ATP5F1D ATP5MF ATP5MK ATP5PB ATP5PD ATP5PF ATP5PO ATP6AP1 ATP6AP2 ATP6V0A1 ATP6V0D1 ATP6V0D2 ATP6V1A ATP6V1B2 ATP6V1C2 ATP6V1D ATP6V1E1 ATP6V1G1 ATP6V1H ATXN2L B2M BASP1 BCAP29 BCAP31 BCAR3 BCL2L15 BCLAF1 BID BIN2 BLMH BMP2K BPNT1 BSG BTF3 BTF3L4 BTK BUB3 BYSL BZW1 BZW2 C1QBP C5AR1 CAB39 CACYBP CALM2 CALR CAMK2D CAND1 CANX CAP1 CAPG CAPN1 CAPN11 CAPRIN1 CAPZA1 CAPZA2 CAPZB CASP3 CASP8 CAST CAT CBFB CBL CBR3 CBX3 CCAR1 CCDC134 CCT2 CCT5 CCT6A CCT7 CCT8 CD14 CD180 CD200R1L CD44 CD47 CD55 CD99 CDC37 CDC42 CDC50A CDC5L CDS2 CDV3 CEBPB CELF2 CERT1 CHMP4B CHP1 CIAPIN1 CKAP4 CKB CLASP2 CLIC2 CLINT1 CLTA CLTB CLTC CMPK1 CNDP2 CNN2 CNOT1 CNP CNPY2 COMT COMTD1 COPA COPB1 COPB2 COPE COPG1 COPG2 COPS2 COPS4 COPZ1 CORO1C CORO7 COTL1 COX4I1 COX5A COX6C COXFA4L3 CPNE1 CPNE3 CPOX CPSF6 CPT1A CPT2 CRLF3 CS CSDE1 CSE1L CSK CSNK2A1 CSNK2A2 CSRP1 CSTA CSTB CTBP1 CTH CTSA CTSB CTSC CTSD CTSG CTSH CTSK CTSS CTSV CTTN CUL3 CUL4B CYB561A3 CYB5A CYB5B CYB5R1 CYBA CYBB CYCS CYFIP1 CYFIP2 CYP51A1 CYRIB CYTH1 DARS1 DAZAP1 DBI DBNL DCPH1 DCTN1 DCTN2 DCTN3 DDB1 DDC DDOST DDX1 DDX17 DDX23 DDX39B DDX3X DDX5 DDX6 DEF6 DEK DHRS7 DHX15 DIAPH2 DKC1 DLAT DLD DLST DNAJA2 DNAJB11 DNAJC13 DNM1L DNPEP DOCK10 DOCK11 DOCK2 DOCK8 DOHH DOK2 DPP7 DSTN DTD1 DTYMK DYNC1H1 DYNLRB1 DYNLT1 ECH1 ECI1 ECPAS EDF1 EEA1 EEF1A1 EEF1B2 EEF1D EEF2 EFHD1 EFHD2 EFTUD2 EHD3 EHD4 EIF1 EIF1AX EIF2A EIF2AK2 EIF2B2 EIF2S1 EIF2S3 EIF3A EIF3B EIF3C EIF3D EIF3E EIF3F EIF3G EIF3H EIF3I EIF3J EIF3L EIF3M EIF4A2 EIF4A3 EIF4B EIF4E EIF4G1 EIF4G2 EIF4H EIF5 EIF5A EIF5A2 EIF5B EIF6 ELAVL1 ELMO1 EMC1 EMC7 EML4 ENO1 ENO3 ENTPD1 EPB41 EPN2 EPRS1 EPS15L1 EPX ERAP1 ERLIN2 ERO1A ERP44 ESD ESYT1 ESYT2 ETF1 ETFA ETFDH EVL EWSR1 EZR F13A1 FABP3 FABP4 FABP5 FABP7 FADD FAF2 FAM107B FAM120C FAM3C FAP FARSA FARSB FASN FBP1 FBXO22 FCER1G FDFT1 FDPS FERMT3 FES FH FKBP15 FKBP1A FKBP3 FKBP4 FLII FLNA FLNB FLOT1 FLOT2 FMNL1 FN1 FNBP1 FNTA FOXG1 FTH1 FUBP1 FUCA2 FUS FXR1 FYB1 FYN G3BP1 G3BP2 GALM GALNS GAPDH GART GATD3 GBE1 GBP7 GCLC GCN1 GDA GDI1 GET3 GFPT1 GIMAP1-GIMAP5 GIMAP6 GIT2 GK2 GLA GLB1 GLG1 GLIPR2 GLO1 GLRX3 GLYR1 GMFB GMIP GMPPA GMPPB GMPR GNA13 GNAI2 GNAQ GNLY GNPDA2 GNS GORASP2 GOT1 GOT2 GPD1L GPI GPX1 GRB2 GRK2 GRPEL1 GSDMA GSK3A GSN GSPT2 GSR GSS GSTA1 GSTK1 GSTM2 GSTO2 GUSB GYG1 H1-10 H2AC1 H2AZ2 H3-7 H6PD HACL2 HADH HADHA HADHB HAGH HARS1 HBB HCLS1 HDAC1 HDGF HDHD2 HDLBP HEBP1 HEXA HEXB HIBADH HIP1 HK1 HK2 HLA-DMA HM13 HMGB1 HMGB2 HMGB3 HMGCS1 HMOX1 HNRNPA1 HNRNPA2B1 HNRNPA3 HNRNPAB HNRNPDL HNRNPH3 HNRNPK HNRNPM HNRNPR HNRNPU HNRNPUL1 HNRNPUL2 HP1BP3 HPCAL1 HPGDS HPRT1 HPS5 HPSE HRAS HSD17B10 HSD17B12 HSD17B4 HSDL2 HSP90AA1 HSP90AB1 HSP90B1 HSPA1A HSPA4 HSPA4L HSPA5 HSPA8 HSPA9 HSPD1 HSPE1 HSPH1 HTRA1 HYOU1 IARS1 IDH1 IDH2 IDH3A IDH3B IDI2 IFI30 IFI35 IGBP1 IGF2BP3 IGF2R IGSF9 IL16 IL4I1 ILF2 ILF3 ILK IMMT IMPA1 IMPDH2 INF2 INPP1 INPP5D IPO7 IQGAP2 IQGAP3 IRAK2 ITGA2 ITGAD ITGAV ITGB1 ITGB2 ITGB3 ITGB5 ITIH3 ITM2A ITPR2 KARS1 KCNAB2 KCTD12 KHSRP KIF5B KPNA3 KPNA4 KPNB1 KTN1 LAMP2 LAMTOR1 LAMTOR2 LAMTOR3 LAMTOR5 LAP3 LARS1 LASP1 LBP LBR LCP1 LCP2 LDHA LDHB LECT2 LEMD2 LGALS3 LGALS8 LGMN LIMS1 LIPA LMAN1L LMAN2 LMF2 LMNA LMNB1 LNPEP LONP1 LPCAT2 LPP LPXN LRBA LRP1 LRPAP1 LRPPRC LRRC59 LRRFIP1 LSM4 LSM8 LSS LTA4H LUC7L2 LUC7L3 LY75 LY86 LYG2 LYN LYPLA2 LYZ LZIC M6PR MACF1 MACROH2A1 MAGOH MAN2A1 MAP2K1 MAP2K2 MAP4 MAP4K4 MAP7D3 MAPK14 MAPK3 MAPKAPK2 MAPRE2 MAPRE3 MARCKS MARCKSL1 MAT2A MAT2B MATR3 MBNL1 MCTS1 MDH1 MDH2 MECP2 MECR MESD MGLL MGST1 MGST3 MLEC MMP9 MOB1A MOGS MON2 MOV10 MPP1 MRI1 MRPL12 MSN MT-CO2 MTA2 MTAP MTDH MTHFD1 MTMR9 MTX2 MVD MVP MYCBP MYD88 MYH9 MYL12A MYL6 MYO1F MYO1G MYO9B MYOF NAA15 NAA50 NACA NADK NAGA NAMPT NANS NAP1L1 NAP1L4 NAPA NARS1 NAT1 NAXE NCF2 NCF4 NCKAP1L NCLN NDRG1 NDUFA5 NDUFA8 NDUFA9 NDUFB6 NDUFB8 NDUFC2 NDUFS1 NDUFS2 NDUFS3 NDUFV2 NECAP2 NEDD8 NHERF1 NHSL2 NIBAN1 NIBAN2 NIPSNAP2 NIPSNAP3A NME2 NMI NMNAT1 NMNAT3 NMT1 NMT2 NNT NONO NOP56 NOP58 NPEPL1 NPEPPS NPM1 NRP1 NRP2 NSF NSFL1C NT5C1B NT5C2 NUBP2 NUCB2 NUCLEOLIN NUDC NUDT16L1 NUDT21 NUGGC NUMA1 NUMB NUP210 NUP50 NUP62 NWD1 OASL OAT OGT OLA1 OPA1 OSBP OSBPL11 OSBPL8 OSTF1 OTUB1 OTULINL OXCT1 P4HB PA2G4 PABPC1 PACSIN2 PAFAH1B1 PAFAH1B2 PAICS PAK2 PAPSS1 PARP14 PARVB PCCA PCMT1 PCNA PCNP PCYOX1 PDAP1 PDCD10 PDCD6 PDCD6IP PDHA2 PDHB PDIA3 PDIA4 PDIA5 PDIA6 PDLIM1 PDLIM5 PDLIM7 PDS5A PDS5B PDXK PEBP1 PEPD PFDN4 PFDN5 PFDN6 PFKP PFN2 PGAM1 PGD PGK2 PGLS PGM1 PGM2 PGM3 PGP PHB1 PHB2 PHPT1 PI4K2A PIK3AP1 PIK3R1 PIK3R2 PIP4K2A PITPNA PITPNB PKLR PLA2G4A PLAA PLBD1 PLBD2 PLEK PLEKHO2 PLIN2 PLIN4 PLPBP PLS3 PLSCR1 POR PPA1 PPA2 PPCS PPIA PPIB PPM1B PPP1CA PPP1CB PPP1R12A PPP1R7 PPP2CA PPP2R2A PPP6C PPP6R2 PPT1 PRAM1 PRCP PRDX1 PRDX3 PRDX4 PRDX6 PREP PRKACB PRKAR1A PRKAR2A PRKCB PRKCD PRPF19 PRPF40A PRPF6 PRPF8 PRPS1L1 PRPSAP1 PRPSAP2 PRRC1 PRRC2C PSAP PSMA1 PSMA2 PSMA3 PSMA4 PSMA5 PSMA6 PSMA7 PSMB1 PSMB2 PSMB3 PSMB5 PSMC1 PSMC2 PSMC3 PSMC5 PSMC6 PSMD1 PSMD11 PSMD12 PSMD13 PSMD14 PSMD2 PSMD4 PSMD6 PSMD7 PSME3 PSMF1 PSPC1 PTBP1 PTGES3 PTGR1 PTGS1 PTPA PTPN1 PTPN12 PTPN6 PTPRC PTPRE PTPRJ PTRH2 PUDP PUF60 PURA PYGB QDPR QKI RAB10 RAB11A RAB11FIP5 RAB14 RAB18 RAB1B RAB2A RAB32 RAB35 RAB37 RAB3A RAB5C RAB6A RAB7A RAB8B RABGAP1 RAC2 RACK1 RAD23B RALB RAN RANBP1 RANBP6 RAP1B RAP1GDS1 RAP2C RARS1 RASA3 RBBP4 RBM12 RBM14 RBM23 RBM3 RBM8A RBMXL1 RBMXL3 RCC1 RCC2 RCSD1 RDH11 REEP5 REL RER1 RGS14 RHEB RHOC RHOG RIN3 RIPK1 RNASE1 RNASET2 RNF213 RNH1 RNPEP RNPS1 ROCK1 RP2 RPA1 RPEL1 RPL10 RPL10A RPL11 RPL12 RPL13 RPL14 RPL15 RPL18A RPL19 RPL21 RPL22 RPL23 RPL23A RPL24 RPL26L1 RPL27 RPL3 RPL31 RPL32 RPL34 RPL35 RPL35A RPL36 RPL38 RPL4 RPL5 RPL6 RPL7 RPL7A RPL8 RPL9 RPLP0 RPLP2 RPN1 RPN2 RPRD1B RPS10 RPS13 RPS14 RPS15 RPS15A RPS16 RPS17 RPS19 RPS2 RPS20 RPS21 RPS23 RPS24 RPS25 RPS27 RPS28 RPS3 RPS3A RPS4X RPS6 RPS6KA3 RPS7 RPS8 RPSA RRAGC RRBP1 RSU1 RTCB RTN4 RUVBL1 S100A10 S100A12 S100A6 SACM1L SAE1 SAMD9L SAMM50 SAR1A SAR1B SARNP SART3 SASH3 SCAMP1 SCARB2 SCD SCIN SCP2 SCPEP1 SDCBP SDF2L1 SDHA SDK1 SDR16C5 SEC11A SEC11C SEC23A SEC23IP SEC24C SEC31A SEC31B SEC61A1 SEL1L SEPTIN11 SEPTIN12 SEPTIN5 SEPTIN6 SEPTIN7 SEPTIN9 SERBP1 SERPINB1 SERPINB10 SERPINB12 SERPINB2 SERPINB6 SET SF3A1 SF3A3 SF3B1 SF3B3 SF3B4 SFPQ SFXN1 SGPL1 SGTA SH3BGRL SH3BGRL3 SH3BP1 SH3KBP1 SHTN1 SKAP2 SLC25A10 SLC25A11 SLC25A13 SLC25A24 SLC25A3 SLC25A6 SLC2A14 SLC2A6 SLC4A1 SLC4A2 SLC6A6 SLC7A5 SLK SMAP2 SMARCA2 SMARCA5 SMARCC2 SMARCE1 SMC3 SMU1 SNAP23 SNAP29 SND1 SNRNP200 SNRPA1 SNRPB SNRPD2 SNRPD3 SNX1 SNX12 SNX2 SNX3 SNX32 SOD1 SPCS1 SPCS3 SPG21 SPHK1 SPTAN1 SPTBN1 SQLE SQOR SQSTM1 SRGAP2 SRI SRP14 SRP54 SRP72 SRPK1 SRPRA SRRM1 SRSF1 SRSF11 SRSF2 SRSF6 SRSF7 SSB SSR1 SSRP1 STAM2 STAT1 STAT3 STAT5A STAT6 STEAP4 STIM1 STIP1 STK10 STK24 STK4 STOM STRAP STT3A STT3B STX11 STX2 STX7 STX8 STXBP1 STXBP5 SUCLA2 SUCLG1 SUCLG2 SUGT1 SULT1E1 SUN2 SUPT5H SURF4 SUV39H1 SWAP70 SYK SYNCRIP TALDO1 TAOK3 TAP2 TAPBPL TARDBP TARS1 TBC1D5 TBCC TBL1XR1 TBXAS1 TCERG1 TCIRG1 TCP1 TES TF TFRC TGFB1I1 TGM2 TGM3 TGM4 THEMIS2 THOC1 THOC2 THOP1 THRAP3 THYN1 TIMM44 TKTL1 TLN1 TM9SF2 TM9SF3 TMCO1 TMED10 TMED2 TMED5 TMED7 TMEM33 TMEM43 TMOD3 TMPO TMSB4X TMX3 TNFAIP8 TNPO1 TNPO3 TOLLIP TOM1 TOMM34 TOMM70 TOP1 TOP2B TOR1AIP1 TPD52 TPD52L2 TPI1 TPM1 TPM2 TPM4 TPP1 TPR TPT1 TRA2A TRA2B TRAPPC3 TRAPPC5 TRIM25 TSFM TST TTLL12 TUBA1A TUBA3E TUBB1 TUBB2A TUFM TWF2 TXNDC12 TXNDC5 TXNL1 U2AF2 UAP1L1 UBA2 UBA5 UBASH3B UBB UBE2H UBE2I UBE2L3 UBE2L6 UBE2M UBE2N UBE2V1 UBQLN1 UBR4 UCHL3 UCHL5 UGGT1 UGP2 UMPS UNC119B UNC13D UPF1 UQCRC1 UQCRC2 UQCRFS1 UQCRQ UROD USO1 USP10 USP14 USP4 USP5 USP7 USP9Y VAC14 VAMP3 VAMP7 VAPB VAT1 VAV3 VCL VDAC1 VDAC2 VDAC3 VIM VPS25 VPS26A VPS29 VPS35 VPS45 VPS4B VRK1 VRK3 WDR1 WDR26 WDR44 WDR5B WDR77 WIPF1 XPNPEP1 XPO1 XPO7 YARS1 YBX1 YBX3 YKT6 YWHAB YWHAE YWHAQ YWHAZ ZMPSTE24 ZNF207 ZNF326 ZYX

Column: mmc2.xlsx-Sheet1-Supplementary_table_2
Genes (175): ACLY ACOT13 ACSL1 ACTN1 AHNAK2 ALB ALDH9A1 ANXA5 AP2M1 APOA1 ARHGAP1 ASAH1 ASS1 ATP1A1 ATP1B1 ATP2A2 ATP5MF ATP6AP2 ATP6V0A1 ATP6V0D1 ATP6V1C2 ATP6V1D ATP6V1E1 ATP6V1G1 ATP6V1H BIN2 BYSL BZW2 CALR CAT CERT1 CNDP2 COMTD1 CSRP1 CTSA CTSB CTSC CTSD CTSV CYP51A1 DDC DHRS7 DOHH EFHD1 EIF3D EIF4E EIF4G1 EIF4G2 ERLIN2 ERO1A ESD EVL F13A1 FABP7 FAM107B FAM120C FAM3C FDPS FLNA FUCA2 GALNS GBE1 GCLC GLB1 GLIPR2 GMPPA GMPR GNS GOT1 GOT2 GSPT2 GSTO2 HDLBP HNRNPAB HPSE HSP90B1 HSPA5 IGF2R IL4I1 ILF2 ILK INF2 IPO7 ITGB5 ITIH3 LGALS3 LGALS8 LIMS1 LMNA LPP LPXN MACROH2A1 MAPK3 MAPRE2 MARCKS MARCKSL1 MECP2 MESD MPP1 MYOF NANS NCF2 NHERF1 NMT1 OAT PARVB PCCA PCMT1 PDCD6IP PDLIM1 PFDN4 PGM3 PHB2 PIK3AP1 PLEK POR PRDX6 PRPF40A PSMA3 PSMD11 PSMD14 RANBP1 RDH11 REEP5 RIN3 RPL11 RPL22 RPL4 RPL7 RPS20 RPS24 RPS25 RPS27 RPS3 RSU1 RTN4 S100A10 SARNP SCAMP1 SCARB2 SCD SDCBP SDHA SEPTIN11 SERPINB12 SHTN1 SLC25A10 SLC25A11 SLC25A13 SLC4A2 SND1 SNX3 SPHK1 SQLE SRI STAT3 STEAP4 STXBP5 TFRC TGFB1I1 TGM3 TGM4 TLN1 TMED7 TMEM33 TPM1 TPM2 TUBB1 TXNDC5 UAP1L1 UMPS UPF1 VCL VPS26A XPO1

Column: mmc2.xlsx-Sheet1-Unnamed_1
Genes (167): ACO2 ACSS2 ACTC1 ACTR1A ACTR2 ACTR3 ADD3 ADSS2 AHCYL2 AHSA1 AIMP1 ALDH4A1 ALG12 ALYREF ANO5 AP1G1 AP2A2 AP3M1 ARF1 ARF4 ARPC2 ARPC5 ASNS BMP2K BUB3 C1QBP CAPRIN1 CAST CBL CD180 CD200R1L CHP1 CLIC2 COPB2 CORO7 COTL1 CSTB DBI DCTN1 DLAT DOCK11 DSTN DYNC1H1 ECH1 ECI1 EHD3 EIF2B2 EIF3I EIF3L EIF4H EIF5 ENO1 ENTPD1 EPN2 ERAP1 EWSR1 EZR FKBP1A FLNB G3BP1 G3BP2 GAPDH GCN1 GDI1 GET3 GIMAP6 GRB2 GSS GSTM2 HADH HADHA HDAC1 HDHD2 HIBADH HIP1 HNRNPH3 HNRNPK HNRNPUL1 HPS5 HSPA8 IDH1 IGBP1 IMMT IMPDH2 IQGAP3 KPNB1 LAMTOR1 LCP1 LCP2 LGMN LMF2 LNPEP LSM8 LTA4H LY75 LYN M6PR MAP2K2 MAPRE3 MAT2A MDH1 MOB1A MON2 NACA NIBAN2 NOP56 NRP1 NUP210 NWD1 OGT PDHA2 PDIA3 PFDN6 PGLS PGM2 PIP4K2A PKLR PLBD1 PLSCR1 PRKCB PRRC1 PSMA1 PSMB5 PSMC5 PSMD7 PSMF1 PTPRC RAB11A RALB RANBP6 RAP1B RAP2C RBM3 RBMXL1 RNASET2 RPL23 RPS15 SAR1B SEC31B SEPTIN6 SEPTIN7 SERPINB2 SH3BGRL SH3BGRL3 SH3KBP1 SLC25A6 SQSTM1 STRAP STT3B SULT1E1 TARDBP THOC1 TKTL1 TOLLIP TOMM34 TPD52L2 TUBA3E TUBB2A UBE2M UBE2N UBQLN1 UQCRC1 VAMP3 VPS25 WIPF1 YWHAB ZMPSTE24

Column: mmc3.xlsx-Hoja1-Supplementary_Table_S3
Genes (49): ACSL1 ACTN1 ALB APOA1 ARHGAP1 BIN2 CAT CSRP1 DDC ESD EVL F13A1 FAM107B FLNA GLIPR2 GMPR HNRNPAB HPSE IL4I1 ILK LIMS1 LMNA LPP LPXN MACROH2A1 MAPRE2 MARCKSL1 MECP2 NCF2 NHERF1 PARVB PCMT1 PDLIM1 PIK3AP1 PLEK RANBP1 RSU1 SARNP SCD SEPTIN11 SERPINB12 STXBP5 TGM3 TLN1 TPM1 TPM2 TUBB1 TXNDC5 VCL

Column: mmc3.xlsx-Hoja1-Unnamed_1
Genes (128): ACLY ACOT13 AHNAK2 ALDH9A1 ANXA4 ANXA5 AP2M1 ASAH1 ASS1 ATP1A1 ATP1B1 ATP2A2 ATP5MF ATP6AP2 ATP6V0A1 ATP6V0D1 ATP6V1C2 ATP6V1D ATP6V1E1 ATP6V1G1 ATP6V1H BYSL BZW2 CALR CERT1 CNDP2 COMTD1 CTSA CTSB CTSC CTSD CTSV CYP51A1 DHRS7 DOHH EFHD1 EIF3D EIF4E EIF4G1 EIF4G2 ERLIN2 ERO1A FABP7 FAM120C FAM3C FDPS FUCA2 GALNS GBE1 GCLC GLB1 GMPPA GNS GOT1 GOT2 GSPT2 GSTO2 HDLBP HSP90B1 HSPA5 IGF2R ILF2 INF2 IPO7 ITGB1 ITGB5 ITIH3 LGALS3 LGALS8 MAPK3 MARCKS MESD MPP1 MYOF NANS NMT1 OAT PCCA PDCD6IP PFDN4 PGM3 PHB2 POR PRDX6 PRPF40A PSMA3 PSMD11 PSMD14 RDH11 REEP5 RIN3 RPL11 RPL22 RPL4 RPL7 RPS20 RPS24 RPS25 RPS27 RPS3 RTN4 S100A10 SCAMP1 SCARB2 SDCBP SDHA SHTN1 SLC25A10 SLC25A11 SLC25A13 SLC4A2 SND1 SNX3 SPHK1 SQLE SRI STAT3 STEAP4 TFRC TGFB1I1 TGM4 TMED7 TMEM33 UAP1L1 UMPS UPF1 VPS26A XPO1
